Source: Rummagene, which extracts columns of genes from supplementary tables. Genes are given as human symbols even where the study used another organism, and not in the table's order.

Genes (207): ABCA1 ABCA13 ABCC5 ADAM23 AHNAK AKAP13 AKAP9 AKT1 ALK ANPEP AP5M1 ARID1A ASB15 ATM BAP1 BRAF BTNL3 CARD11 CCDC6 CCNB2 CCNC CD27 CD274 CD276 CD4 CD40 CD70 CD74 CD80 CD86 CDKN2B CEP295 CLOCK CLTC CNOT1 COL11A1 CPAMD8 CR1 CSMD3 CUBN CUL7 DNAH10 DNAH17 DNAH2 DNAH3 DNHD1 EBPL EGFR ELOC EML4 ERBB2 EZR FAM111B FAT1 FAT2 FAT3 FBN2 FGFR2 FGFR3 FH FLT4 FMN2 FPGT FREM1 FYB1 GALNT7 GCN1 GRB7 HIVEP1 HMCN1 IL10 IL10RB IL6 KANK3 KCNMA1 KDM5C KDM6A KDR KEAP1 KIF5B KMT2C KMT2D KRT32 LARP1 LMAN2L LRIG3 LRP1 LRP1B LRP2 LRRK2 LRTM3 M6PR MACF1 MAP2K1 MAP2K2 MAST4 MDN1 MED12 MEGF6 MET MGAM MLLT10 MSGN1 MSR1 MTOR MUC16 MUC17 MUC4 MUC5B MYH3 NAV3 NF1 NF2 NFE2L2 NFRKB NKX2-1 NLRP12 NNT NPNT NSD3 OBSCN OBSL1 OLFML3 OR4C13 PAMR1 PBRM1 PCLO PDCD1LG2 PIEZO2 PIK3CA PITRM1 PKHD1L1 PLCE1 PLEC PTEN PTGS2 RADIL RALGAPA1 RET RFX5 RHEB ROR2 ROS1 RPL14 RYR1 SDC4 SDHB SDHC SDHD SDK2 SETD2 SHANK1 SI SLC34A2 SLITRK6 SMARCA4 SMARCC2 SMG7 SOX2 SPHKAP SPTA1 SPTBN1 SPTBN4 STAG2 STAT3 STAT5B STK11 SYNE1 SYNE2 TBX21 TCHH TENM4 TET2 TFG TGFB1 TGFB3 TGFBR1 TLN2 TNF TNFRSF14 TNFSF18 TNFSF4 TP53 TP53BP1 TPM3 TRIO TRPM3 TRRAP TSC1 TSC2 TSHZ3 TXNIP USF3 USH2A VHL VMO1 VTCN1 VWA3B WDFY3 YBX3 YIPF3 ZFHX4 ZNF451 ZNF469 ZNF536 ZNF800 ZNF804A
Column: mmc2.xlsx-Driver_Panels-TAEGET
Caption: 740 somatic mutations including 538 SNVs (440 non-synonymous SNVs), 7 DNVs, and 195 INDELs (**Table S2**)  Table S2. TRACERx Renal Driver Panels and Detected Somatic Alternations, Related to Figure 1 and STAR Methods

Genes (137): ABCA1 ABCA13 ADAM23 ADAMTS2 AHNAK AKAP13 AKAP9 AKT2 ALK ANPEP ARID1A ATG7 ATM BAP1 CARD11 CD27 CD4 CD80 CEP128 CEP295 CNOT1 COL11A1 CPAMD8 CSMD3 CUBN CUL7 DNAH10 DNAH2 DNAH3 DNHD1 EGFR ELOC FAT1 FAT2 FAT3 FBN2 FGFR2 FGFR3 FH FLT4 FMN2 FREM1 FYB1 GCN1 HIVEP1 HMCN1 IFNA17 IFNA4 IFNA8 IL10RB KDM5C KDM5D KDM6A KEAP1 KMT2C KMT2D LARP1 LRIG3 LRP1B LRP2 LRRK2 LRTM3 MACF1 MAST4 MDN1 MED12 MET MGAM MTOR MUC16 MUC17 MUC4 MUC5B MYH1 MYH4 MYH8 NAV3 NDUFV3 NF1 NFE2L2 NFRKB NRXN3 NSD3 OBSCN OR4C13 OR4C46 PAMR1 PBRM1 PCLO PIEZO2 PIK3CA PKHD1L1 PLCE1 PLEC PTEN RADIL RALGAPA1 ROR2 ROS1 RPL14 SDK2 SETD2 SI SLITRK6 SMARCA4 SPHKAP SPTA1 SPTBN1 STK11 SYNE1 SYNE2 TCHH TENM4 TET2 TGFB1 TGFB3 TLN2 TNFRSF14 TNFSF18 TP53 TP53BP1 TRIO TRPM3 TRRAP TSC1 TSC2 TSHZ3 USH2A UTY VHL VWA3B ZFHX4 ZNF451 ZNF469 ZNF536 ZNF800 ZNF804A
Column: mmc2.xlsx-SNV_INDEL_DNV-Gene_refGene

Paper: PMC5938372
